Gene lists read by software from the paper's tables and supplementary files (Rummagene). Names were converted to human gene symbols, whatever the organism studied; row order is not kept.

Genes (5): CD80, CD86, GAPDH, IL10, IL6
Column: viruses-14-00237.nxml--Gene_Name
Caption: Master Mix for 40 cycles. All primers used in this study are listed in **Table 1**  Primer sequence of qPCRCD80CD86Dectin-1IL-10IL-1βIL-6IFN-βGAPDH

Paper: PMC8880503
